Paper: PMC11194396
Gene lists read by software from the paper's tables and supplementary files (Rummagene). Names were converted to human gene symbols, whatever the organism studied; row order is not kept.

Column: fendo-15-1366290.nxml-Table_2-Gene-id; fendo-15-1366290.nxml-Table_2-Gene; fendo-15-1366290.nxml-Table_4-Gene-id; fendo-15-1366290.nxml-Table_4-Gene; Table_1.xlsx-table4-Table4_The_results_of_MR_analysis_on_the_relationship_between_the_identified_druggable_gene_eQTL_and_T2DM_complications
Genes (13): BIRC2 CCNE2 DRD4 HLA-DRB5 HYAL3 KCNJ11 KIF11 MANBA MAP3K13 MLX NRBP1 PEAK1 REG4

Column: fendo-15-1366290.nxml-Table_3-Gene-id; fendo-15-1366290.nxml-Table_5-Gene-id
Genes (10): ATP2A1 C4B CD69 CYBB ERBB3 ERP29 IL27 LTB PTPN22 TYK2

Column: fendo-15-1366290.nxml-Table_3-Gene; fendo-15-1366290.nxml-Table_5-Gene; Table_1.xlsx-table5-Table5_The_results_of_MR_analysis_on_the_relationship_between_the_identified_druggable_gene_eQTL_and_T1DM_complications
Genes (8): ATP2A1 C4B CD69 ERBB3 ERP29 IL27 PTPN22 TYK2

Column: fendo-15-1366290.nxml-Table_6-Gene-id
Genes (14): ATP2A1 C4B CCNE2 CD69 ERBB3 IL27 KCNJ11 KIF11 LTB MAP3K13 NRBP1 PEAK1 PTPN22 REG4

Column: fendo-15-1366290.nxml-Table_6-Gene
Genes (13): ATP2A1 C4B CCNE2 CD69 ERBB3 IL27 KCNJ11 KIF11 MAP3K13 NRBP1 PEAK1 PTPN22 REG4

Column: Table_1.xlsx-table2-Table2_Pleiotropy_test_results_of_23_potential_diabetes_prevention_drug_targets_identified_in_the_dual_sample_MR_phase; Table_1.xlsx-table3-Table3_External_validation_results_of_FinnGen_R9_dataset
Genes (21): ATP2A1 BIRC2 C4B CCNE2 CD69 DRD4 ERBB3 ERP29 HLA-DRB5 HYAL3 IL27 KCNJ11 KIF11 MANBA MAP3K13 MLX NRBP1 PEAK1 PTPN22 REG4 TYK2

Column: Table_1.xlsx-table7-Table7_The_results_of_MR_analysis_on_the_relationship_between_the_identified_druggable_gene_eQTL_and_T2DM_biomarkers
Genes (7): CCNE2 KCNJ11 KIF11 MAP3K13 NRBP1 PEAK1 REG4
